Paper: PMC4548203
Source: Rummagene, which extracts columns of genes from supplementary tables. Genes are given as human symbols even where the study used another organism, and not in the table's order.

Column: Table3.XLS-Arteriome_DrugBank-Table_S3_Arteriome_and_repositioned_drugs
Caption: DrugBank and PharmGKB, we build the complete tables of genes and repositioning drugs (Tables S1–**S3**)  Click here for additional data file
Genes (81): ABL2, ACE, ACP1, ADAM17, AGTR1, APCS, AQP1, ARG1, ARG2, ASL, ATP2A1, BDKRB2, CAMK4, CCL2, CRP, DLG4, EFNB2, EGF, EGFR, EPHB2, EPHB4, ERBB2, FCGR1A, FCGR2A, FGF1, FGF2, FGF4, FGF9, FGFR1, FGFR2, FGFR3, FGFR4, FLT1, GRIN1, GRK2, GRK3, HIF1A, HMOX1, HTR2B, IFNAR1, IFNAR2, IFNB1, IFNGR1, IFNGR2, IGF1R, IGFBP7, ITK, KCNJ12, KDR, LGALS2, LTA, MET, MMP1, MMP3, MMP8, NFKB1, NFKB2, NOS1, NOS3, NRP1, OPRL1, OTC, PDGFRA, PDGFRB, PF4, PHGDH, PIM1, RBP3, SDC2, SDHD, SELE, SERPINB3, SLC1A3, TEK, TNFRSF1B, TUBA1A, TUBA4A, TUBB2B, TUFM, VEGFA, VTN

Column: Table3.XLS-Arteriome_PharmGKB-Name
Caption: DrugBank and PharmGKB, we build the complete tables of genes and repositioning drugs (Tables S1–**S3**)  Click here for additional data file
Genes (46): ACE, ADAMTS1, AGTR1, ARG1, ASL, ATP2A1, BDKRB2, CAMK4, CFH, CNKSR3, CRP, CXCL8, EGF, EGFR, ERBB2, ERBB4, FCGR2A, FGF5, FGFR1, FLT1, GRIN1, GRK4, GRK5, IFNAR1, IFNB1, IGFBP7, KDR, LEP, LTA, MAML3, MET, MMP1, NOS1, NOS1AP, NOS3, NRG1, NRP2, OTC, PDGFRB, PDZRN3, PICK1, SPARC, STAT3, TNFRSF1B, VEGFA, VEGFB

Column: Table4.XLS-Angiome-Table_S4_FDA_approved_drugs_targeting_Angiome_Immunome_and_Arteriome
Caption: issues, we mostly consider the FDA-approved drugs in the predictions of repositioning drugs (Table **S4**)  Click here for additional data file
Genes (267): A2M, ABL1, ACACA, ACE, ACE2, ACHE, ACP1, ACVR1, ACVR1B, ACVRL1, ADORA1, ADORA2B, AGTR1, AGTR2, AHR, AKT1, ALK, ALOX5, ANPEP, ANXA2, APEX1, APOE, AQP1, AR, B4GALT1, BCL2, BDKRB2, BRAF, C3, C5, CA9, CALR, CANX, CASP3, CCL2, CCND1, CCR5, CD55, CDH5, CEACAM1, CHRNA7, CHUK, CLEC3B, CNR1, COL1A1, COL1A2, CREB1, CSF2RB, CTSD, CXCL12, CXCR4, DPP4, DRD2, EDNRA, EDNRB, EGF, EGFR, EGLN1, EGLN3, EPHA2, EPOR, EPRS1, ERBB2, ESR1, ESR2, F10, F12, F2, F2R, F3, F5, F8, FGA, FGB, FGF1, FGF2, FGF4, FGFR1, FGFR2, FGFR3, FGFR4, FGG, FLT1, FLT3, FLT4, FOS, FTH1, FYN, GCLC, GCLM, GHR, GJA1, GLUD1, GPX1, GRB2, GSK3B, GUCY1A2, HDAC1, HDAC9, HMGCR, HPN, HRH1, HSP90AA1, HSPA5, HSPG2, HTR1A, HTR1D, HTR2B, ICAM1, IDE, IFNAR1, IFNAR2, IFNG, IFNGR1, IFNGR2, IGF1R, IGFBP3, IGFBP7, IKBKB, IL1B, IL1R1, IL2RA, IL3, IL6, INSR, ITGA4, ITGAV, ITGB1, ITGB2, ITGB3, JUN, KDR, KIT, KLK1, KRT8, LCK, LDLR, LPA, LRP1, LTA, MAPK1, MAPK3, METAP2, MGMT, MME, MMP1, MMP10, MMP11, MMP12, MMP13, MMP14, MMP15, MMP16, MMP17, MMP2, MMP24, MMP25, MMP26, MMP3, MMP7, MMP8, MMP9, MYC, NFKB1, NFKB2, NGF, NID1, NOS1, NOS3, NPPB, NPR1, NPR3, NR3C1, NRP1, NTRK1, NTRK2, ODC1, OXT, P2RY2, PDE4A, PDGFRA, PDGFRB, PDPK1, PF4, PGR, PHYH, PIK3R1, PKM, PLA2G2A, PLA2G4A, PLAT, PLAU, PLAUR, PLG, POMC, PON1, PPARA, PPARD, PPARG, PPP2CA, PRDX5, PRKAA1, PRKAB1, PRKCA, PRNP, PROC, PROCR, PTGER2, PTGER3, PTGFR, PTGIS, PTGS2, PTK2B, PTPN1, RAF1, RAMP1, RAMP2, RARA, RARB, RB1, REN, RHO, RHOB, RRM2, S100A13, S100A2, S100A4, S100P, SCARB1, SDC2, SELP, SERPINA5, SERPINB2, SERPINB6, SERPINC1, SERPINE1, SLC16A1, SLC6A4, SRC, SST, SSTR2, ST14, SV2A, TACR1, TARS1, TBXA2R, TBXAS1, TF, TFPI, TGFB1, THBD, TLR2, TNF, TNFRSF1B, TNFSF11, TOP1, TSHR, TUBB, TYR, VCAM1, VDR, VEGFA, VKORC1, VTN, VWF, XDH, YES1

Column: Table4.XLS-Immunome-Name
Caption: issues, we mostly consider the FDA-approved drugs in the predictions of repositioning drugs (Table **S4**)  Click here for additional data file
Genes (515): A2M, ABCA1, ABCB1, ABCB11, ABCC2, ABL1, ACADM, ACE, ACOX1, ACP1, ACVRL1, ADA, ADH1C, ADK, ADORA1, ADORA2A, ADORA2B, ADRB1, ADRB2, ADSS1, ADSS2, AGTR1, AHR, AKT1, ALDH2, ALK, ALOX5, AMBP, AMHR2, AMT, ANXA1, ANXA2, AOC3, APAF1, APEX1, APOE, APRT, AR, ARAF, ARG1, ARG2, ASGR2, ASL, ASS1, AVPR1A, B4GALT1, BCL2, BDKRB2, BGLAP, BRAF, C1QA, C1QB, C1QC, C1R, C1S, C3, C4A, C4B, C5, CA12, CA2, CA6, CA9, CACNA1A, CACNA1C, CACNB3, CACNB4, CALCR, CALR, CAMLG, CANX, CARS1, CASP1, CASP3, CASR, CAT, CBS, CCKBR, CCL2, CCND1, CCR5, CD1A, CD2, CD247, CD33, CD3D, CD3E, CD3G, CD4, CD55, CD80, CD86, CDH5, CEACAM1, CFTR, CHRM1, CHRM2, CHRM3, CHRNA3, CHRNA4, CHRNA7, CHRNB2, CHRNB4, CHUK, CKB, CKM, CLCN2, CNR1, CNR2, COL1A1, COL2A1, COL3A1, COMT, CP, CREB1, CRH, CSF1R, CSF2RA, CSF2RB, CSF3R, CTSD, CXCL12, CXCR4, CYB5R3, CYCS, CYP11A1, CYP17A1, CYP19A1, CYP51A1, DCK, DDC, DDR1, DGKA, DHFR, DHODH, DHRS4, DLD, DNMT1, DPP4, DRD1, DRD2, DRD3, DRD4, EDNRA, EDNRB, EGF, EGFR, EGLN1, EGLN2, EGLN3, ENPP1, EPHA2, EPOR, EPRS1, ERBB2, ESR1, ESR2, F10, F11, F12, F2, F2R, F3, F5, F7, F8, F9, FAAH, FADS1, FCER1A, FCER1G, FCGR1A, FCGR2A, FCGR2B, FCGR3A, FCGR3B, FDX1, FGA, FGF1, FGF2, FGF4, FGFR1, FGFR2, FGFR3, FGFR4, FGG, FKBP1A, FLT1, FLT3, FLT4, FOS, FPR1, FSHR, FTH1, FTL, FYN, GAA, GFER, GGT1, GHR, GJA1, GLUD1, GNG2, GNMT, GOT1, GPT, GPX1, GRB2, GRIN1, GRIN2B, GRK2, GRK3, GSK3B, GSR, GSTA4, GSTK1, GSTM1, GSTM3, GSTP1, GSTZ1, HARS1, HBB, HDAC1, HDAC2, HDAC3, HDAC6, HDAC9, HLA-DQA2, HLA-DQB1, HLA-DRB1, HMGCR, HNMT, HPRT1, HRH1, HRH4, HSD3B1, HSD3B2, HSP90AA1, HSP90B1, HSPA5, HSPG2, HTR1A, HTR1B, HTR1D, HTR2C, HTR3A, ICAM1, IDE, IFNAR1, IFNAR2, IFNG, IFNGR1, IFNGR2, IGF1R, IGF2R, IGFBP3, IKBKB, IL11RA, IL1B, IL1R1, IL2RA, IL2RB, IL2RG, IL3, IL3RA, IL5, IL6, IMPDH1, IMPDH2, INSR, ITGA2B, ITGA4, ITGAL, ITGAV, ITGB1, ITGB2, ITGB3, JUN, KARS1, KCNA1, KCNH2, KCNMA1, KCNN4, KDR, KIT, KLK1, KRT8, KYNU, LCK, LDLR, LHCGR, LIG1, LIG3, LMAN1, LPA, LPL, LRP1, LRP2, LTA, LYZ, MAP1A, MAP2, MAPK1, MAPK3, MAT1A, MC2R, MGMT, MME, MMP1, MMP10, MMP11, MMP12, MMP13, MMP14, MMP16, MMP17, MMP19, MMP2, MMP3, MMP7, MMP8, MMP9, MMUT, MPO, MS4A1, MS4A2, MTAP, MTHFD1, MTHFD2, MTHFR, MTR, MYC, NEU1, NFKB1, NFKB2, NGF, NOS1, NOS3, NPR1, NPR3, NPY2R, NQO1, NQO2, NR1H4, NR1I2, NR3C1, NR3C2, NRP1, NT5E, NTRK1, NTRK2, ODC1, OPRD1, OPRK1, OPRM1, OTC, OXT, P2RY2, P4HA1, PADI4, PCSK1, PCYT1A, PDE10A, PDE1A, PDE1B, PDE4A, PDE4B, PDE4C, PDE4D, PDE5A, PDE6G, PDGFRA, PDGFRB, PDPK1, PF4, PGD, PGR, PHYH, PIK3R1, PIK3R2, PIK3R3, PIM1, PKLR, PLA2G1B, PLA2G2A, PLA2G4A, PLA2G6, PLAT, PLAU, PLAUR, PLD1, PLD2, PLG, POLB, POLE, POMC, PON1, POR, PPARA, PPARD, PPARG, PPIA, PPIC, PPIG, PRDX5, PREP, PRG2, PRKAA1, PRKAB1, PRKCA, PRLR, PRNP, PROC, PROCR, PROS1, PSMB1, PSMB2, PSMB5, PSMD1, PSMD2, PTGDR, PTGER1, PTGER2, PTGER3, PTGIR, PTGS2, PTK2B, PTPN1, PTPN4, PTPRE, PTPRS, PYGL, RAF1, RAMP1, RAMP2, RAMP3, RARA, RARB, RARG, RB1, RBP1, RBP3, REN, RFK, RLBP1, RORB, RRM2B, RXRA, RXRB, RYR1, S100A12, S100A13, S100A4, S100B, SCARB1, SCNN1A, SCTR, SDHA, SEC14L2, SELP, SERPINB2, SERPINB6, SERPINC1, SERPINE1, SLC22A4, SLC25A4, SLC25A6, SLC6A3, SLC6A4, SLC7A11, SLC7A9, SOAT2, SRC, SST, ST14, STAT5B, TACR1, TAT, TBXA2R, TBXAS1, TF, TFPI, TGFB1, TH, THBD, THRA, THRB, TLR2, TLR7, TLR8, TLR9, TNF, TNFRSF1B, TNFSF11, TOP1, TOP2B, TPH1, TPO, TRDMT1, TRPV1, TSHR, TSPO, TUBB, TYMS, TYR, VAMP2, VCAM1, VDAC1, VDR, VEGFA, VTN, VWF, WARS1, XDH, YES1

Column: fphar-06-00179.nxml--Gene_symbol
Caption: AND inflammation” to elucidate the mechanism and original use of these anti-inflammatory drugs (Table **5**)  Mechanism of Action and original use of the drugs for repositioning as anti-inflammatory in PADEGFRCCR5STAT5BTNF, TLR9TNFSERPINE1C3, FCGR1A, FCGR2AAGTR1FCGR1A, FCGR2A, TNFTNFSF11PTGS2, TNFFCGR1A, FCGR2A, LTA, TNFFCGR1A, FCGR2AIL1BPTGS2PTGS2, PLA2G2APLA2G2AEDNRAFCER1AACEPTGER3PDE5APDE5A, ADORA2BAOC3
Genes (30): ACE, ADORA2B, AGTR1, AOC3, C3, CCR5, CNR1, EDNRA, EGFR, FCER1A, FCER1G, FCGR1A, FCGR2A, IL1B, IL6, LTA, PDE5A, PLA2G2A, PLA2G4A, PRKCA, PTGER3, PTGS2, S100A12, SERPINE1, STAT5B, TLR2, TLR7, TLR9, TNF, TNFSF11

Column: fphar-06-00179.nxml--Target_in_inflammation
Genes (16): ACE, AGTR1, AOC3, CCR5, EDNRA, EGFR, FCER1A, IL1B, PDE5A, PLA2G2A, PTGER3, PTGS2, SERPINE1, STAT5B, TNF, TNFSF11

Column: Table2.XLS-Immunome_DrugBank-Table_S2_Immunome_and_repositioned_drugs
Caption: target; we list the multiple drugs in the same row of the table. Table **S2**  Click here for additional data file
Genes (862): A2M, AADAT, AASS, ABCA1, ABCB1, ABCB11, ABCC2, ABCE1, ABL1, ACADM, ACAN, ACE, ACOX1, ACP1, ACP3, ACTA1, ACTR2, ACTR3, ACVRL1, ADA, ADAM17, ADAMTS5, ADCYAP1, ADH1C, ADK, ADORA1, ADORA2A, ADORA2B, ADRB1, ADRB2, ADSS1, ADSS2, AGTR1, AHR, AK1, AK2, AKR1C4, AKT1, AKT2, ALDH2, ALDOA, ALK, ALOX5, AMBP, AMHR2, AMT, ANG, ANXA1, ANXA2, ANXA3, ANXA5, AOC3, APAF1, APCS, APEX1, APOE, APOH, APP, APRT, AR, ARAF, ARF6, ARG1, ARG2, ARL3, ARPC1B, ARPC2, ARPC3, ARPC4, ARPC5, ARSA, ART1, ASGR2, ASL, ASS1, AURKA, AVPR1A, AZGP1, B2M, B4GALT1, BAG1, BCL2, BCL2L1, BDKRB2, BGLAP, BPI, BRAF, BST1, BTK, C1QA, C1QB, C1QC, C1R, C1S, C3, C4A, C4B, C5, C8G, CA12, CA2, CA6, CA9, CACNA1A, CACNA1C, CACNB3, CACNB4, CALCR, CALR, CAMK2A, CAMK2B, CAMK2D, CAMK2G, CAMK4, CAMLG, CAMP, CANX, CAPN1, CARS1, CASP1, CASP3, CASP7, CASR, CAT, CBR1, CBS, CCKBR, CCL2, CCL5, CCL8, CCNA2, CCND1, CCR5, CCT3, CD1A, CD1D, CD2, CD209, CD247, CD33, CD3D, CD3E, CD3G, CD4, CD46, CD55, CD59, CD80, CD86, CDC25B, CDC42, CDH5, CDIPT, CDK2, CDK4, CDK5, CDK6, CDK7, CEACAM1, CEACAM5, CFB, CFD, CFL1, CFTR, CGA, CHEK1, CHRM1, CHRM2, CHRM3, CHRNA3, CHRNA4, CHRNA7, CHRNB2, CHRNB4, CHUK, CKB, CKM, CKS1B, CLCN2, CLK1, CMA1, CMAS, CNR1, CNR2, COL1A1, COL2A1, COL3A1, COMP, COMT, COX5A, CP, CREB1, CREBBP, CRH, CRP, CS, CSF1R, CSF2RA, CSF2RB, CSF3R, CSK, CSNK1G1, CSNK1G2, CSNK2A1, CTBP1, CTLA4, CTNNB1, CTSB, CTSD, CTSF, CTSG, CTSH, CTSK, CTSL, CTSS, CTSV, CXCL10, CXCL12, CXCR4, CYB5R3, CYCS, CYGB, CYP11A1, CYP17A1, CYP19A1, CYP1A2, CYP3A4, CYP51A1, DAPK1, DAPK3, DAPP1, DCK, DCN, DDC, DDR1, DGKA, DHCR7, DHFR, DHODH, DHPS, DHRS4, DLAT, DLD, DNASE1, DNMT1, DNTT, DPP4, DRD1, DRD2, DRD3, DRD4, DSTN, DUT, ECE1, EDNRA, EDNRB, EEA1, EEF1A1, EFNB2, EGF, EGFR, EGLN1, EGLN2, EGLN3, ELN, ENO2, ENOPH1, ENPEP, ENPP1, EPHA2, EPHB2, EPHB4, EPOR, EPRS1, ERBB2, ERN1, ESR1, ESR2, ESRRA, F10, F11, F12, F2, F2R, F3, F5, F7, F8, F9, FAAH, FABP6, FADS1, FAH, FCER1A, FCER1G, FCGR1A, FCGR2A, FCGR2B, FCGR3A, FCGR3B, FDX1, FGA, FGF1, FGF2, FGF4, FGF9, FGFR1, FGFR2, FGFR3, FGFR4, FGG, FHIT, FKBP1A, FKBP4, FLT1, FLT3, FLT4, FNTB, FOS, FPR1, FSHR, FTH1, FTL, FURIN, FYN, G6PD, GAA, GAD1, GAD2, GALNT1, GAPDH, GBA1, GCH1, GFER, GGT1, GHR, GJA1, GLS2, GLUD1, GNAI1, GNAS, GNB1, GNG2, GNGT1, GNMT, GOT1, GP1BA, GPI, GPT, GPX1, GRB2, GRIN1, GRIN2B, GRK2, GRK3, GSK3B, GSN, GSPT1, GSR, GSTA4, GSTK1, GSTM1, GSTM3, GSTP1, GSTZ1, GUSB, GZMB, HADHA, HARS1, HBB, HCK, HCRT, HDAC1, HDAC2, HDAC3, HDAC4, HDAC6, HDAC9, HGF, HGS, HIF1A, HIF1AN, HK1, HLA-A, HLA-B, HLA-DQA2, HLA-DQB1, HLA-DRB1, HMGCR, HMOX1, HNMT, HPRT1, HRAS, HRH1, HRH4, HSD11B1, HSD17B4, HSD3B1, HSD3B2, HSP90AA1, HSP90AB1, HSP90B1, HSPA5, HSPA8, HSPG2, HTR1A, HTR1B, HTR1D, HTR2C, HTR3A, ICAM1, IDE, IFNAR1, IFNAR2, IFNB1, IFNG, IFNGR1, IFNGR2, IGF1, IGF1R, IGF2R, IGFBP3, IKBKB, IL11RA, IL12B, IL1B, IL1R1, IL2, IL2RA, IL2RB, IL2RG, IL3, IL3RA, IL5, IL6, IL6R, IMPDH1, IMPDH2, INS, INSR, IRAK4, IRS1, ITGA2B, ITGA4, ITGAL, ITGAV, ITGB1, ITGB2, ITGB3, ITK, ITPR1, JAK1, JAK2, JAK3, JUN, KARS1, KCNA1, KCNH2, KCNMA1, KCNN4, KDR, KIF11, KIF2C, KIF3B, KIT, KLK1, KLK6, KLK7, KRAS, KRT8, KYNU, LALBA, LCK, LCN2, LDHA, LDLR, LGALS1, LGALS3, LGALS9, LHCGR, LIG1, LIG3, LMAN1, LPA, LPL, LRP1, LRP2, LTA, LTA4H, LTF, LY96, LYN, LYZ, MAN2A1, MAP1A, MAP2, MAP2K1, MAPK1, MAPK10, MAPK12, MAPK14, MAPK3, MAPK8, MAPK9, MAPKAPK2, MAPKAPK3, MASP2, MAT1A, MBL2, MC2R, MDM2, MERTK, MET, MGMT, MIF, MME, MMP1, MMP10, MMP11, MMP12, MMP13, MMP14, MMP16, MMP17, MMP19, MMP2, MMP3, MMP7, MMP8, MMP9, MMUT, MPO, MS4A1, MS4A2, MTAP, MTHFD1, MTHFD2, MTHFR, MTR, MYC, MYL6B, MYO1D, NCOA1, NCOA2, NDUFS2, NDUFS4, NDUFV2, NEIL1, NEU1, NFE2L1, NFKB1, NFKB2, NGF, NME1, NME2, NOS1, NOS3, NPR1, NPR3, NPY, NPY2R, NQO1, NQO2, NR1H2, NR1H3, NR1H4, NR1I2, NR3C1, NR3C2, NRIP1, NRP1, NT5E, NTRK1, NTRK2, ODC1, OPRD1, OPRK1, OPRL1, OPRM1, OTC, OXT, P2RY2, P4HA1, P4HB, PADI4, PAEP, PARK7, PARP1, PCMT1, PCSK1, PCYT1A, PDE10A, PDE1A, PDE1B, PDE3B, PDE4A, PDE4B, PDE4C, PDE4D, PDE5A, PDE6G, PDGFRA, PDGFRB, PDK4, PDPK1, PEBP1, PF4, PFN1, PFN2, PGD, PGR, PHYH, PIK3C3, PIK3CA, PIK3CD, PIK3CG, PIK3R1, PIK3R2, PIK3R3, PIM1, PIN1, PKLR, PLA2G1B, PLA2G2A, PLA2G4A, PLA2G6, PLAT, PLAU, PLAUR, PLCD1, PLD1, PLD2, PLG, PLK1, PMS2, PNLIPRP2, POLB, POLE, POLK, POMC, PON1, POR, PPARA, PPARD, PPARG, PPBP, PPIA, PPIC, PPIG, PPP1CC, PPP3CA, PPP3R1, PRDX2, PRDX5, PRDX6, PREP, PRG2, PRKAA1, PRKAB1, PRKACA, PRKAR1A, PRKCA, PRKCD, PRKCI, PRKCQ, PRLR, PRMT1, PRNP, PROC, PROCR, PROS1, PRSS2, PRSS3, PRSS8, PRTN3, PSAP, PSMA1, PSMA2, PSMA3, PSMA4, PSMA5, PSMA6, PSMA7, PSMB1, PSMB2, PSMB3, PSMB4, PSMB5, PSMB6, PSMB7, PSMD1, PSMD2, PTGDR, PTGER1, PTGER2, PTGER3, PTGIR, PTGS2, PTH, PTK2, PTK2B, PTPN1, PTPN11, PTPN4, PTPRE, PTPRS, PTS, PVR, PYGL, RAB7A, RABGGTA, RAC1, RAD51, RAF1, RALA, RAMP1, RAMP2, RAMP3, RAN, RARA, RARB, RARG, RB1, RBP1, RBP3, RDX, REN, RET, RFK, RHEB, RHOA, RLBP1, RNASE2, RNGTT, ROCK1, ROCK2, RORA, RORB, RPL3, RPS6KA1, RPS6KA4, RRM2B, RTN4R, RXRA, RXRB, RYR1, S100A12, S100A13, S100A4, S100A7, S100B, SCARB1, SCGB1A1, SCNN1A, SCTR, SDHA, SEC14L2, SELE, SELP, SERPINA1, SERPINB2, SERPINB3, SERPINB6, SERPINC1, SERPINE1, SETD7, SFTPA1, SFTPD, SGPL1, SIGLEC1, SIGLEC7, SIRT3, SKP1, SLC22A4, SLC25A22, SLC25A4, SLC25A6, SLC6A3, SLC6A4, SLC7A11, SLC7A9, SMAD2, SOAT2, SOD1, SOD2, SRC, SST, ST14, STAT5B, STS, SYK, TACR1, TAP1, TAT, TBXA2R, TBXAS1, TEK, TF, TFPI, TGFB1, TGFB3, TGFBR1, TGFBR2, TGM2, TH, THBD, THBS1, THRA, THRB, TK1, TLR2, TLR4, TLR7, TLR8, TLR9, TNF, TNFRSF1A, TNFRSF1B, TNFSF11, TNFSF13B, TOP1, TOP2B, TP53, TPH1, TPI1, TPO, TRDMT1, TREM1, TRPM7, TRPV1, TSHR, TSPO, TUB, TUBA1B, TUBB, TUBB2B, TYK2, TYMP, TYMS, TYR, UBB, UBC, UBE2D2, UMPS, UNG, UPP1, UQCRC1, VAMP2, VCAM1, VCP, VDAC1, VDR, VEGFA, VTN, VWF, WARS1, WAS, XDH, XRCC4, YES1, YWHAE, ZAP70

Column: Table2.XLS-Immunome_PharmGKB-Name
Caption: target; we list the multiple drugs in the same row of the table. Table **S2**  Click here for additional data file
Genes (382): ABCA1, ABCB1, ABCB11, ABCB4, ABCC2, ABCC4, ABL1, ACE, ADA, ADH1C, ADM, ADORA2A, ADRB1, ADRB2, AGT, AGTR1, AHR, AK2, AKT1, ALK, ALOX5, ANXA11, APOA1, APOA4, APOB, APOC3, APOE, AREG, ARG1, ASL, ASS1, ATM, ATP7A, ATP7B, BCL2, BCR, BDKRB1, BDKRB2, BDNF, BLK, BLMH, BRAF, BRCA1, BTC, BTRC, C3, CA12, CA9, CACNA1A, CACNA1C, CACNB3, CACNB4, CAMK4, CAPN10, CASP3, CASP9, CASR, CAT, CBR1, CBS, CCL21, CCND1, CCR5, CD14, CD28, CD40, CDKN1A, CDKN1B, CDSN, CETP, CFH, CFTR, CHRNA3, CHRNA4, CHRNB2, CNR1, CNTF, COL18A1, COL1A1, COMT, CREB1, CRHR1, CRHR2, CRP, CRY1, CSK, CTLA4, CTNNB1, CUX1, CXCL8, CYB5R3, CYBA, CYP19A1, CYP1A1, CYP1A2, CYP2C19, CYP2D6, CYP2E1, CYP3A4, CYP3A7, DAPK1, DCK, DDC, DDIT3, DHFR, DHODH, DMWD, DRD1, DRD2, DRD3, DTNBP1, DUSP1, DYNC2H1, EDN1, EGF, EGFR, EIF4E2, ENG, EPB41, EPHA5, EPO, ERBB2, ERBB3, ERBB4, ERCC1, ERCC2, ERCC5, EREG, ESR1, ESR2, F5, FAAH, FCER2, FCGR2A, FCGR3A, FGA, FGF5, FGFR1, FGG, FKBP5, FLOT1, FLT1, FLT3, FLT4, FOLR1, FSHR, FYN, G6PD, GATA4, GGH, GNAS, GNB3, GPX1, GRIN1, GRIN2B, GSK3B, GSTM1, GSTM3, GSTP1, GSTZ1, HBEGF, HDAC1, HDAC11, HDAC9, HFE, HLA-A, HLA-B, HLA-C, HLA-DQA1, HLA-DQB1, HLA-DRB1, HLA-G, HMGCR, HNMT, HPRT1, HSPA1A, HSPG2, HTR1A, HTR1B, HTR1D, HTR2C, HTR3A, IFIT1, IFNAR1, IFNB1, IFNG, IFNL3, IGFBP3, IKBKG, IL1B, IL2, IL2RA, IL2RB, IL4, IL6, IL7R, IMPDH1, IMPDH2, ITGA2B, ITGB3, KCNH2, KCNMA1, KDR, KIT, KL, KLC1, KNG1, KRAS, LDLR, LEP, LEPR, LPL, LRP2, LRP5, LTA, LTA4H, LTB, LYN, MAFK, MAPK1, MAPK10, MAPK11, MAPK12, MAPK13, MAPK14, MAPK3, MAPK4, MAPK6, MAPK7, MAPK8, MAPK9, MC4R, MET, MICA, MICB, MME, MMP1, MMP10, MMP2, MMP9, MS4A2, MSH3, MSH6, MTHFD1, MTHFR, MTR, NCF4, NCOA1, NDUFS2, NEDD4L, NFE2L2, NGF, NME1, NME2, NOS1, NOS3, NPPA, NQO1, NQO2, NR1H3, NR1I2, NR3C1, NR3C2, NRG1, NRG2, NRG3, NRP2, NTRK1, NTRK2, OASL, OPRD1, OPRM1, ORM1, OTC, P2RY1, PCYT1A, PDGFRB, PDLIM5, PIK3CA, PKLR, PLCB1, PLCD3, PML, PON1, POR, POU5F1, PPARA, PPARD, PPARG, PRDM1, PRKAA1, PRKAB1, PRKAG1, PRKCE, PRKCQ, PROC, PSMD14, PTGER3, PTGS2, PTPN22, PTPRC, PTPRN2, PYGL, RAC2, RAD52, RAF1, RALBP1, RARA, REL, REN, RET, RFK, RGS2, RGS4, RRAS2, RUNX1, RYR1, RYR2, RYR3, SEMA3C, SERPINC1, SERPINE1, SERPING1, SH2B3, SH3BP2, SLC22A2, SLC28A1, SLC31A1, SLC6A3, SLC6A4, SLCO1A2, SOD1, SOD2, SPARC, SPP1, SPTA1, STAT3, STAT4, STX4, TAGAP, TBXAS1, TCF7L2, TGFA, TGFB1, TH, THRA, THRB, TK1, TLR3, TLR4, TMCO6, TNF, TNFRSF11A, TNFRSF11B, TNFRSF1B, TNFRSF8, TOMM40, TOP1, TOP2B, TP53, TPH1, TRAF1, TYMP, TYMS, UBASH3B, UGT1A1, UMPS, UPP1, VDR, VEGFA, VEGFB, VEGFC, WWOX, XBP1, XDH, XPC, XPO1, XRCC1, XRCC3, XRCC4, XRCC5, YAP1

Column: Table1.XLS-Angiome_DrugBank-Table_S1_Angiome_and_repositioned_drugs
Caption: DrugBank and PharmGKB, we build the complete tables of genes and repositioning drugs (Tables **S1**)  Click here for additional data file
Genes (408): A2M, ABL1, ACACA, ACAN, ACE, ACE2, ACHE, ACP1, ACVR1, ACVR1B, ACVRL1, ADAM17, ADCYAP1, ADORA1, ADORA2B, AFDN, AGTR1, AGTR2, AHR, AKT1, AKT2, ALK, ALOX5, ANG, ANPEP, ANXA2, ANXA3, ANXA5, APEX1, APOE, APOH, APP, AQP1, AR, ATP5F1B, AZGP1, B4GALT1, BACE1, BCL2, BCL2L1, BDKRB2, BRAF, C3, C5, CA9, CALR, CANX, CASP3, CASP7, CAST, CCL2, CCL5, CCL8, CCNA2, CCND1, CCR5, CD55, CD59, CDC25B, CDC42, CDH5, CDK2, CDK4, CDK5, CDK6, CEACAM1, CEACAM5, CGA, CHRNA7, CHUK, CLEC3B, CNR1, COL1A1, COL1A2, COX5A, CREB1, CREBBP, CRP, CSF2RB, CSK, CSNK2A1, CTNNB1, CTSB, CTSD, CTSG, CTSH, CTSK, CTSL, CXCL10, CXCL12, CXCR4, DCN, DNTT, DPP4, DRD2, EDNRA, EDNRB, EFNB2, EGF, EGFR, EGLN1, EGLN3, EIF4E, ELN, ENPEP, EPHA2, EPHA7, EPHB2, EPHB4, EPOR, EPRS1, ERBB2, ERN1, ESR1, ESR2, ESRRA, F10, F12, F2, F2R, F3, F5, F8, FGA, FGB, FGF1, FGF2, FGF4, FGF9, FGFR1, FGFR2, FGFR3, FGFR4, FGG, FLT1, FLT3, FLT4, FOS, FST, FTH1, FURIN, FYN, GAPDH, GCLC, GCLM, GHR, GJA1, GLUD1, GNAS, GPI, GPX1, GRB2, GSK3B, GUCY1A2, GUK1, HADHA, HDAC1, HDAC4, HDAC9, HGF, HIF1A, HIF1AN, HK1, HMGCR, HMOX1, HPN, HRAS, HRH1, HSD11B1, HSP90AA1, HSPA5, HSPG2, HTATIP2, HTR1A, HTR1D, HTR2B, ICAM1, IDE, IFNAR1, IFNAR2, IFNB1, IFNG, IFNGR1, IFNGR2, IGF1, IGF1R, IGFBP3, IGFBP7, IKBKB, IL12B, IL1B, IL1R1, IL2, IL2RA, IL3, IL6, IL6R, INS, INSR, ITGA4, ITGAV, ITGB1, ITGB2, ITGB3, JAK1, JAK2, JUN, KDR, KIT, KLK1, KLK6, KRAS, KRT8, LAP3, LCK, LCN2, LDLR, LGALS1, LGALS3, LPA, LRP1, LTA, MAP2K1, MAPK1, MAPK10, MAPK12, MAPK14, MAPK3, MAPK8, MAPK9, MDM2, MED1, MERTK, MET, METAP2, MGMT, MIF, MME, MMP1, MMP10, MMP11, MMP12, MMP13, MMP14, MMP15, MMP16, MMP17, MMP2, MMP24, MMP25, MMP26, MMP3, MMP7, MMP8, MMP9, MYC, NFKB1, NFKB2, NGF, NID1, NME1, NOS1, NOS3, NPPB, NPR1, NPR3, NPY, NR1H2, NR3C1, NRP1, NTRK1, NTRK2, ODC1, OXT, P2RY2, PARP1, PDE3B, PDE4A, PDGFRA, PDGFRB, PDPK1, PF4, PGR, PHYH, PIK3CA, PIK3CD, PIK3CG, PIK3R1, PIN1, PKM, PLA2G2A, PLA2G4A, PLAT, PLAU, PLAUR, PLG, POMC, PON1, PPARA, PPARD, PPARG, PPBP, PPP2CA, PPP2R2A, PRDX5, PRKAA1, PRKAB1, PRKACA, PRKCA, PRKCD, PRNP, PROC, PROCR, PRSS3, PRTN3, PSMA7, PTGER2, PTGER3, PTGFR, PTGIS, PTGS2, PTK2, PTK2B, PTPN1, PTPN11, PTPRB, RAC1, RAF1, RAMP1, RAMP2, RAN, RARA, RARB, RB1, REN, RET, RHO, RHOA, RHOB, ROCK1, ROCK2, RRM2, S100A13, S100A2, S100A4, S100A7, S100P, SAT1, SCARB1, SDC2, SELE, SELP, SERPINA1, SERPINA5, SERPINB2, SERPINB5, SERPINB6, SERPINC1, SERPINE1, SLC16A1, SLC6A4, SMAD2, SPTBN1, SRC, SST, SSTR2, ST14, SV2A, SYK, TACR1, TARS1, TBXA2R, TBXAS1, TEK, TF, TFPI, TGFB1, TGFB3, TGFBR1, TGFBR2, THBD, THBS1, TK1, TLR2, TNF, TNFRSF1A, TNFRSF1B, TNFSF11, TNNI3, TOP1, TP53, TPI1, TSHR, TUBA1B, TUBB, TYK2, TYMP, TYR, UBC, VCAM1, VDR, VEGFA, VKORC1, VTN, VWF, XDH, YES1, ZAP70

Column: Table1.XLS-Angiome_PharmGKB-Name
Caption: DrugBank and PharmGKB, we build the complete tables of genes and repositioning drugs (Tables **S1**)  Click here for additional data file
Genes (174): ABL1, ACE, ADAMTS1, ADM, AGT, AGTR1, AHR, AKT1, ALK, ALOX5, APOA1, APOE, AREG, ATM, BAIAP3, BCL2, BDKRB2, BDNF, BRAF, BTC, C3, CA9, CASP3, CASP9, CCL21, CCND1, CCR5, CD40, CDH13, CDKN1A, CDKN1B, CNR1, COL18A1, COL1A1, CREB1, CRHR2, CRP, CSK, CTNNB1, CXCL8, CYBA, DRD2, DUSP1, EDN1, EGF, EGFR, ENG, EPHA5, EPO, ERBB2, ERBB3, ERBB4, EREG, ESR1, ESR2, F5, FGA, FGB, FGF5, FGFR1, FGG, FLT1, FLT3, FLT4, FYN, GATA4, GNAS, GPX1, GSK3B, HBEGF, HDAC1, HDAC9, HFE, HMGCR, HSPG2, HTR1A, HTR1D, IFNAR1, IFNB1, IFNG, IGFBP3, IGFBP7, IKBKG, IL1B, IL2, IL2RA, IL4, IL6, ITGB3, KDR, KIT, KNG1, KRAS, LDLR, LEP, LEPR, LTA, MAML3, MAPK1, MAPK10, MAPK11, MAPK12, MAPK13, MAPK14, MAPK3, MAPK7, MAPK8, MAPK9, MET, MME, MMP1, MMP10, MMP2, MMP9, NFE2L2, NGF, NME1, NOS1, NOS3, NPPA, NR3C1, NRG1, NRG2, NRP2, NTRK1, NTRK2, PDGFRB, PDZRN3, PIK3CA, PML, PON1, PPARA, PPARD, PPARG, PRKAA1, PRKAA2, PRKAB1, PROC, PTGER3, PTGFR, PTGS2, RAF1, RARA, REN, RET, RGS2, RUNX1, SEMA3C, SERPINC1, SERPINE1, SLC6A4, SPARC, SPP1, STAT3, TBXAS1, TGFA, TGFB1, TK1, TLR3, TNF, TNFRSF11B, TNFRSF1B, TOP1, TP53, TPMT, TRAF1, TYMP, VDR, VEGFA, VEGFB, VEGFC, VKORC1, XBP1, XDH
